Paper: PMC13794843
Gene lists read by software from the paper's tables and supplementary files (Rummagene). Names were converted to human gene symbols, whatever the organism studied; row order is not kept.

Column: ZJOM_A_2762587_SM5942.docx-1-Gene
Genes (7): CXCL10 GAPDH IL10 IL6 ISG15 MMP9 MRC1
